Paper: PMC11292518
Gene lists read by software from the paper's tables and supplementary files (Rummagene). Names were converted to human gene symbols, whatever the organism studied; row order is not kept.

Column: mmc3.xlsx-Table_S10-Table_S10_The_407_positively_selected_genes_identified_in_the_African_manatee_genome_related_to_Figure_2
Genes (407): POLQ MOG NDUFAF7 BRWD3 TTC3 KCNU1 C9 MLH1 ATG9A PURB AKAP5 CHGA XPR1 DSG3 MLANA PRTG RELL1 ADGRA2 BAHCC1 SLC12A9 ITGA2B KDM4B ITGA9 GSTCD ANTXR2 MUC1 FRRS1L B3GNT9 CALCR NFKB1 CRAMP1 ZBTB24 DMRT3 SYT13 SLC9A8 NEK10 POC5 CTTNBP2 LGMN WDR33 COL11A2 TNFRSF8 CHD8 IAH1 ADCY9 WTIP RUNDC3A ZBTB44 C6orf163 XPO7 MUSK TBC1D12 TMEM39B SPMIP7 DIAPH1 EXOC4 BTBD9 TMX1 SLC35F5 GNAS ANKRD50 TRIB3 MNX1 PYROXD2 URB1 WIPI1 ZFPM2 SDR9C7 KIAA0825 KEL ETNPPL F7 SPRED1 MAP3K9 PLEKHH2 ARHGEF15 COL6A5 KIAA0408 INSRR DDC PTPN22 WFS1 MAPDA PCNT EIF3I LRRK1 CD79B GOLGA4 CCKAR RNF133 TBL3 BRI3BP LRP6 BMP6 ZDBF2 CALCRL ROBO2 EME1 PLAA ENPEP MICAL2 LRRC26 FSCB RIPOR1 MXD3 MFAP3L GOLGB1 VGLL2 MMP9 STPG2 ARRDC3 SMG6 VTN SHISA5 EIF3D SLC35H1 SLC9A7 REXO1 FAIM2 CLDN17 TRPM6 BRCA2 DTNBP1 EXOC6 GEMIN5 PCDH15 PIWIL2 TSPAN9 CCDC68 MCPH1 ABI3BP METAP1D RHBDF1 DIP2B RGS6 RIPK1 IL6R MISO1 PPP1R26 SOX1 TTC21A POU2F3 SPMAP2 FHOD3 LNP1 YIPF7 CTNNBL1 HTR1D ABCG4 PRG4 SNAP91 ZGPAT ABCC2 FRMD8 KLF12 MADCAM1 PALM3 FOXI3 IFNAR2 QSOX1 LTN1 SHISA8 TMEM161A EPB42 FAM184B NMI GPR155 CPA1 TMEM212 KMO IQCB1 BUD13 RBP3 TIGD4 BMAL2 MLH3 HPS1 ZKSCAN2 SUV39H2 ZCCHC8 ALB MATN1 AGER COL23A1 CCDC160 DRC3 CLEC16A CPSF1 FOXC1 NCOA7 GBE1 CDKN2D TOR1AIP2 G0S2 SLC8B1 PDZD9 CD8A OBSL1 PPP1R16B IL15RA CDK5RAP3 PPME1 ABHD17C KLHDC1 STK31 GABRP PTPRN2 SLC43A1 DDN MED12L RAI14 UFL1 TMEM108 SCAPER SLC45A4 TOLLIP DSG2 UVSSA PLA2G4A SLC2A2 PCDH20 NOL7 PAFAH2 CTDP1 CHDH C2CD4C PROSER2 MCMBP BBS10 PARP9 CD2 ARHGAP33 RMP64 HLCS CD72 NRDC RNF225 NFIL3 RANBP10 CARD10 ABRA CD34 CHCHD10 FAM20C GREB1 IFIH1 FAM110C PAOX CD53 UQCC1 CHST7 IP6K1 GKN1 NAALADL1 RSKR LIMK2 LPL PLEKHO1 PIGR ACKR1 FEZF1 IL33 DXO PERP DOK1 CX3CL1 RXFP2 SCAF1 PREX2 ABHD6 XKR4 VIPR1 COL1A2 FBXO38 SDR39U1 EIF2AK1 KLHL6 TRMT44 HOXD1 RAPGEF5 HRC CCND3 GGCX PROCA1 STKLD1 PPIL6 GJA5 APOC3 RFT1 PGR SEMA7A SETX CEACAM16 CECR2 DCAF6 IPO9 TMEM239 OSBPL8 QTMAN TKFC TGFBI SLC17A5 PSMD3 PIGO COL5A2 ZFYVE19 AJAP1 SORCS1 KIAA1614 ABHD18 BBS9 DCLRE1B STK36 SMCR8 EGR2 LRRC10B TAS2R1 SIRAL1 HMG20A DMPK CSF1R MICAL1 SPTB CD47 ATOSA MTBP TMC4 ADAMTS12 FLAD1 MMEL1 HECTD3 PEX1 CARMIL2 TCOF1 ADAMTSL4 MMAA ANXA4 IQGAP3 CRYBA2 FNBP1L METRNL PEX5 ITGA8 CHRM4 EGF LCP2 CASR ZDHHC16 SV2A ADM DNAJC22 R3HDML GDF10 SRRD IFT80 CYB561A3 GRID2IP CIITA PDCL PIEZO1 FAM227A ARHGEF11 EPB41 CKAP2L MIB2 RAD54L ZFHX3 SIX2 SERPINA11 MIOS IL17RC SPTA1 CRHBP PROC MYBBP1A CYP7B1 C1orf56 ABCB10 PNKD MNS1 NLRC5 MEPE SNX13 WIPI2 SPMAP2L STAB1 ARMH3 RASGRP3 CCP110 UGGT1 HDAC7 SFRP4 RAB11FIP3 ARAP3 SMC5 SHD EPS8L3 N4BP2 TOR2A ESYT3 DOCK8 ABCB8 SAMD7 MIER2 SACK1B CEP170 ZHX2

Column: mmc7.xlsx-Table_S14-Table_S14_The_75_lost_protein-coding_genes_and_49_uncertainly_lost_genes_in_the_African_manatee_lineage_related_to_Figure_2
Genes (124): HCAR2 NPBWR1 CPAMD8 FLG2 ANG TRIOBP CES3 INSL3 MLKL EMC3 CYP27C1 SLC16A5 OCSTAMP ABCA10 SLC27A5 LILRB3 TMEM231 DNAJC22 CENPE GNLY SCN4A PPY ALOX15B IGSF23 ARR3 SLC10A5 LCT CYP4V2 DNASE1L2 ALOX15 MYBPHL RP1L1 CYP1A2 MMP12 FAAH2 MRGPRE RESP18 PNLIPRP1 GSDMC IDI2 HELZ2 GJA10 ATXN3 PKD1L3 MC5R SULT2A1 GPR32 MSS51 RNASE7 LMF1 AQP10 AOC2 MEP1A CIART NLRP10 TAAR9 CIDEC SERPINE3 CAPN8 NPS CHST5 GNRH2 SPATA12 MOGAT3 TCHHL1 GALP SERPINB12 LILRB2 SLC14A2 BPIFA2 CYP2J2 GUCA1C ABCG8 BAAT ALDH1B1 SYNE4 INTS1 AIM2 VN1R1 UPP2 LPA ABCG5 CDH26 CRYGD DCHS2 ABCA9 SERPINA12 RIPK3 PON1 CLTCL1 FAM111A SLC51B NOX5 OPTC FLG PITPNC1 LTBP4 ESF1 DEFB126 NARS1 UPK1A CYLC2 CD96 NOXA1 DEFB1 SLC17A1 ACOX2 MTNR1B AANAT EDA2R MCHR2 NTSR2 UCP1 FABP4 AWAT2 MYOC FCN3 KCNMB3 KCNK18 MAPKBP1 ACOXL GCKR KLK4 NOX1

Column: mmc8.xlsx-Table_S15-Table_S15_The_convergent_evolutionary_or_specific_amino_acid_substitutions_of_fully_aquatic_mammals_related_to_Figure_3
Genes (255): FAT4 ALX3 BLM NCKAP5 NDE1 MYO1D NEK1 APOH CCDC107 ADAMTSL4 PKN1 INTU XYLT1 LPIN3 EXD2 THEMIS RINL LMO2 OR5C1 DNAJC22 HS3ST6 RGS1 TIMM21 OSCP1 CCDC80 ZHX1 CRTAC1 INTS1 HDAC10 ARHGAP25 FHOD1 SLC5A2 ARAP3 COL2A1 ZNF831 REN VSIG8 COLGALT2 YLPM1 TNC F8 VTCN1 TMEM200A PNPLA1 FNDC3B ABCA12 SPTB CIDEC PPOX NBEAL2 DNTT PLCL1 EIF4G3 COL27A1 NCOR2 WDFY3 WDR83 ADAMTSL1 MICAL3 CCR4 CRYBG2 CDC42BPG NPHP1 ADAMTS16 RFX7 NOTCH3 HDAC4 PHLPP1 RP2 PLEC COLEC11 ZNF746 TENM4 CBFA2T2 WDR97 DRD5 FAM171B KATNB1 SNCG AMPD1 NFKBIZ SEC16A HECTD4 TPX2 PGAP3 POU6F1 TWNK P4HA3 TTLL12 EML6 L3MBTL3 ASB2 C15orf62 CADPS2 ATP2A1 GCC1 SACK1E MLXIPL PAPLN KIAA1217 DYNC1LI1 UBQLN3 FASTKD3 SANBR SORL1 GPR39 CCDC15 RRP1B TGM1 TLN1 PLA2G3 DNAH10 SMCHD1 NFIA PLA2G4A SLC4A9 SLC45A2 SLU7 VLDLR USP44 DSP SLC18A3 TTI1 EIF2B5 REL GPR179 COL1A1 HRH1 HR NEBL KANK3 MTTP CHGA TYRO3 TEX9 INPP5J TGFBR3 TMEM63B CHSY1 LPL KMT5B GCLC NYAP1 RP1L1 BTBD8 ALS2CL MYH9 LRPPRC KIDINS220 INA TRMT1L XIRP2 IGSF10 TMEM131L SVEP1 FGD6 TADA1 PKD1 ZSWIM8 ADAMTS2 EPG5 ATP10B MYO10 OTOP2 MMP11 USP33 ADAMTS14 TAF15 SEMA6B LAS1L NRCAM NCK2 GPR15 WIPI1 TMEM79 ZDHHC22 KRT80 H6PD RAI1 AGRN APBA3 PMS1 ZFHX2 ESYT2 TBC1D1 MYO7B PPFIBP2 TMEM43 ITPR3 PPL DLX2 QTRT2 RPS6KC1 DSC3 CAMSAP3 PLXDC1 PMPCA GALK1 STARD8 DICER1 ARID3C FIGNL1 NFXL1 PCSK6 CLTA UBR3 IPO4 SELENOO SLC2A2 UBE3B MYLK3 UBA3 MYO9B DYSF CMYA5 STYK1 SCTR TECPR1 ARHGAP28 FSCB COQ8A AP3D1 JCAD SERPINF2 WFS1 RETREG3 PGAM2 PAPPA VWF PCDH15 MAP3K8 SCARA3 SRCIN1 CACNA1I CCDC172 SEZ6 MYBPC2 HEATR5A SLC39A10 ALOX5 GDF2 IL27RA EDRF1 ABHD3 LIPM BARHL2 FAM120B LAMC3 CADM1 USP24 USH2A EIF2B1 ARHGEF12 FEZF2 PRX

Column: mmc9.xlsx-Table_S16-Table_S16_Genes_with_convergently_accelerated_relative_evolutionary_rates_in_fully_aquatic_mammals_related_to_Figure_3
Genes (196): SACK1F RYR3 PLCB2 TNC CDCP1 ARHGEF26 ANKRD44 SERPINF1 TMEM132A TOGARAM2 DISP3 ATP2A1 LMOD2 KIAA1217 LRRC8E RAG1 FBXO39 PLXNA4 PHLPP2 CDH24 XKR7 NGEF KRT36 WHRN LRRC15 NYAP1 PPL SPOCK2 MYBPC3 CHRNA9 UNC80 CDR2L UBQLN3 PRSS53 EXOC3 NAT10 TRPM8 MYBPC1 LNX1 ATPAF2 MAP3K20 LINGO4 SLC4A9 LAMB1 GJB4 AMPD1 MYO7B PKD2L1 NECTIN4 NPNT KLK9 SLC15A4 PAM CACNA1C DSC1 RNF123 TGM3 PTK2B SH3RF1 SACK1A FRY WWC1 TGM5 SACK1H ANO2 ASB15 WDR49 ZDHHC23 STOX2 AIFM2 SALL2 UBE2O PTPRO SLC26A9 ABCC8 MEP1A COL1A2 PRX TENM4 NOP2 PKP4 DSP TRIM29 ANXA13 CCDC85A ALOX5 PIK3R5 PERM1 MYO5A MTMR7 PLA2G4E RPH3A CCN4 KRT4 ALOXE3 ARHGAP32 MROH6 ARHGAP4 MPP7 FAM167A KLK10 MFSD6 COL2A1 DMXL2 NEFM SDK2 SACK1G PKP1 FRMD4B COL16A1 PRG4 TIAM1 ANKRD23 DMP1 TTC22 PLCG2 MYO10 DTNBP1 SACK1B TMPRSS11F SRRM4 CAPN12 TAS1R3 OTOP2 CLCN1 VARS1 ZNF541 ANKZF1 NNT LRRC2 ANK1 TTLL12 BUD13 PTPRG ESYT3 NRAP ANKDD1A MYOM2 PER1 VSIG8 TANC2 ITGBL1 THEM5 FAM13A SPTBN4 CNGA4 TGM1 DSC3 ACTN3 THBS4 ABCA12 FBXO40 LCP2 QSOX1 FITM2 KRT84 DMRTC2 TMC5 TENM3 SNAPC4 PLEC VWA2 NPHP1 CSMD2 DNASE1L2 SCIN GGN ACP7 EPB41L3 RAPGEF2 PHKA2 KRT80 RNF39 SLC10A2 UNC45B SFTPB SERPINB5 MYO5C CA12 DSG3 MYOM3 KLK14 TMPRSS4 MYBPC2 SPTBN5 PPP1R13L RRP12 CCDC93 ZFHX3 AGMO UNC13C QRICH2 FGR STON2 TUFT1 SPEG
